Paper: PMC11591541
Source: Rummagene, which extracts columns of genes from supplementary tables. Genes are given as human symbols even where the study used another organism, and not in the table's order.

Column: animals-14-03228.nxml-Table_3-Gene_1
Genes (27): KRT36, KRT85, KRTAP3-2, KRT33A, KRT84, KRTAP7-1, KRT81, KRTAP21-2, SCYGR1, KRT38, KRTAP20-2, KRTAP21-1, KRT83, KRTAP20-1, KRT31, KRTAP26-1, KRT86, KRTAP6-1, KRTAP1-3, KRT34, KRTAP22-1, KRTAP8-1, KRTAP6-3, KRT32, KRTAP1-1, KRTAP15-1, KRTAP19-5

Column: animals-14-03228.nxml-Table_4-Gene_1
Genes (11): KRTAP20-1, KRTAP24-1, KRTAP22-2, SCYGR1, KRTAP6-2, KRTAP13-1, KRTAP8-1, KRTAP20-2, KRTAP1-3, KRTAP15-1, KRTAP27-1
